Paper: PMC8610377 (part 1 of 2)
Source: Rummagene, which extracts columns of genes from supplementary tables. Genes are given as human symbols even where the study used another organism, and not in the table's order.

Column: mmc2.xlsx-Table_S3-Gene_name
Caption: 14-3-3 family are highlighted in red. Proteins with an emPAI >1 are displayed; see **Table S3**  Table S3. List of proteins identified by mass spectrometry from 9J10, 1O23, 2E21, and 12C3 excised bands, related to Figure 2
Genes (82): YWHAZ, C1QBP, ACTB, NUCLEOLIN, ATP5F1A, HSPA5, EIF4E, HSPA1B, TGM3, STAMBP, TUBA1C, JUP, TPM4, YWHAH, FLG, SERPINB3, PKM, HBA2, HSPB1, H2BC11, ENO1, EEF1A1, KPLCE, ATAD3A, PLEC, PIP, DSC1, CASP14, EEF1B2, YWHAQ, PKP1, S100A8, PSMA3, PRDX1, TOX2, HSP90B1, SERPINB12, PPIA, UBB, TADA2B, DCD, H4C1, VIM, HSPD1, ATP1A3, LDHA, HRNR, S100A9, TGM1, MCAM, PSMA7, HSP90AB1, HSP90AA1, CTSD, YWHAG, TPM1, YWHAE, RPS3, DSG1, TPI1, FLG2, ARPC4-TTLL3, SEC16A, KPRP, DSP, SFN, HSPA8, S100A7, GAPDH, ATP2A2, KARS1, TPM3, ARPC2, LMNA, ATP1A4, ATP5F1B, YWHAB, ANXA2, TUBB, WASL, BRCA1, PRSS1

Column: mmc3.xlsx-9J10WT_vs_9J10AMut-Gene_ID
Caption: Data S1. Differentially expressed gene lists from transcriptome sequencing, related to Figure 4Pairwise comparisons of gene expression levels for FOXO3a-AAA relative to GFP, 9J10WT relative to 9J10AMut and for 9J10AMut relative to empty vector (EV). Only changes with an adjusted p value of less than 0.05 were included. 9J10 regulated genes are those with differential expression in 9J10WT relative to 9J10AMut but excluding those also regulated by 9J10AMut relative to EV. FOXO3a-regulated genes are those with differential expression in FOXO3a-AAA relative to GFP only
Genes (1306): NOA1, RPL35A, JUND, EIF4B, ZNF654, GAS2L3, SENP5, DUSP8, ARVCF, CPEB2, DPY19L3, KLF6, SIX1, TRERF1, SETDB1, LRFN1, ATP2B1, MPZL2, SON, RPL29, ARHGAP23, TRIB1, DPYSL5, EIF1, TADA2B, C1GALT1C1, NUF2, SPIN3, RAB40B, BTF3, EML6, CDKN1B, RPS24, TBC1D10B, PPP1R15A, NECTIN2, GM2A, ZBTB4, CLDND1, TMEM255A, TRPM7, CTNNAL1, ITPRID2, COQ8A, SKIDA1, MRTFA, MARVELD1, TTC13, PPEF2, MIDN, PHC3, MBLAC2, SGMS2, FUT3, KLHL11, ZNF184, NXF1, FRS2, ATG13, IP6K1, DNAH1, TERF2, MAN1A2, COPA, SPATC1L, GRIK5, RAB39B, ZNF235, NQO2, TMEM245, KLF7, CCDC9B, LILRB3, CREBBP, DEPDC1, HBP1, TUBB4B, RAPGEFL1, BARD1, RPL7A, KIF14, CNTNAP1, LGALS1, BBIP1, SH3PXD2B, LRIG1, TP53INP2, IMPDH2, ADAMTS20, ANKRD36, NEU1, C6orf141, RSBN1, AOC3, UBOX5, DIAPH3, ZNF142, SOX12, ZUP1, SIX5, CHD8, TIAL1, KLHL15, SKIL, CADM1, PPP1R10, NDRG1, SYMPK, ZNF503, PRRC2A, MEPCE, TAF7, PRXL2B, C1orf116, GRAMD1B, RUNDC1, CEP97, RPL8, TRPC4AP, CMTM8, ZNF646, CSTF1, C2orf69, LMNB2, UBE2S, ENDOD1, BICD1, ATF4, TMEM167B, KLF2, FBRS, FAAH, DYRK1B, AUTS2, CHML, ITGA2, ZNFX1, FOXRED2, BMP7, CCNB1, UBXN6, PLK5, SH3GLB1, SYBU, RASSF1, ANKRD13B, SHC1, CCN1, TMEM14C, RUMY1, DNAH10, PACSIN2, ARID5A, KPNA6, ZBTB43, VIRMA, ELF1, PERP, RAB33B, TICRR, KIF2C, IGFBP5, PRKAG2, NFIA, LHX1, AGO2, ARHGAP19, RPS6KA2, DLL1, TMEM135, RPL21, SLC39A8, KCNJ12, SUGP1, TACC2, HS2ST1, ZNF274, FAM110A, VASH2, ATP6V0E2, DUSP16, CCNL1, MGAT2, MMP11, ZNF138, SLITRK5, FRMD6, OTUD7B, HIVEP1, MKRN1, GCC1, HMGCS1, HIC2, TNKS, HJURP, TSC1, JMJD1C, FZR1, CDNF, ZBTB5, RPS8, NDC80, KIFC1, ALPK3, YOD1, TPM4, DBP, MAP3K13, CKAP2, INCENP, UNC119B, RPS25, CTNND1, BTBD7, EIF3D, GEM, PAG1, EIF3E, DACH1, CCNT1, SUMO4, SLC25A3, TAGLN2, DCUN1D3, PGM3, RBM15B, BRD8, ARHGAP11A, MEF2D, SPA17, FURIN, GGCT, HPS3, SLC16A3, OTUD1, L1CAM, CDK9, TCF4, UPP1, RBMS1, NCAPD2, KMT2A, GLCCI1, GPC1, UFM1, MAP1A, EEF2, VWA8, PLK1, HSPA13, DCBLD1, RPS5, GINS4, PPP1R15B, KATNA1, TMBIM6, DNAH17, TNIK, HMGA2, PLEKHF2, SLC7A11, TBC1D4, EMC9, MAVS, SMC4, CNTROB, PACSIN1, DNAL4, HCN4, DR1, UBE2R2, ZFPM2, PTCH1, VEZF1, AURKA, ACSL3, GUCY1B1, KMT2E, OPHN1, EIF3L, DYNLT2, RUNX1T1, PDLIM3, SLC5A3, TNK2, BUB1, CSNK1D, EEF1A1, H2AC11, SLC6A12, PDK2, SCAND3, FZD10, FAM229A, ZBTB48, STC2, BIRC5, ENOX1, EMP3, RNF157, IBTK, CHRDL1, ACTG1, ARL6IP1, RPL9, MAF, GOLPH3L, ANLN, FBXO30, SH2D3C, IRX6, TBL1X, PABIR2, CRTC1, CDC20, KLC1, DAPK1, KHDRBS1, SOWAHA, DUSP1, LMO4, BACH2, CRIM1, SUPT5H, RNF10, MICALL1, BRAF, EZR, AKAP1, IRGQ, NCAPG, CCAR2, TFAP4, CAMK2G, HMGN3, SLC4A7, RPS16, ZNF785, CEP164, ARRDC3, DDX6, COL6A5, AAK1, TP53BP1, XBP1, GTSE1, FAM53C, IGBP1, TRIM2, GAB2, PPL, ASXL1, SETD6, CDT1, CALM1, RIDA, PARP2, ANKRD52, FEM1B, EXOC8, PRR11, NRBP1, TRNAU1AP, FRK, UBXN7, CHMP2A, P2RY1, WIPF3, FBXW7, DCLK2, RBM47, KLF5, LPCAT1, DOCK4, MTAP, MAPK8IP1, EYA4, SLC38A2, TNFRSF12A, C22orf23, SMARCA2, EPHA4, SLC41A2, EIF3F, IST1, NUDT9, MYO10, VDAC2, GCNA, C5, GDF11, TNC, FAM20A, NFE2L1, RPS9, HMMR, RRAGC, EPB41L2, SRRM2, GOLGA6L10, CSF1, C6orf62, ZFP36, CA14, TGFBR3, BACH1, SPATA2L, GRAMD4, PTPRH, TMEM106C, ADPRHL1, POLDIP3, SLC25A6, POU3F2, NDUFB3, VLDLR, HEG1, B3GAT1, DNAJC27, DRD4, WWC1, ZNF24, UNC50, AMER1, JARID2, GRB10, ZNF496, TAF9, LRRC37A3, TGFB1, BRSK2, EP300, MDC1, ABCA1, SLC9A3, ACRV1, MOAP1, INO80D, SOCS6, ANKRD26, LPAR3, DYNC1H1, RPS4X, ADAMTS3, ELP4, DENND5A, CLASRP, CENPL, GMEB1, RPS19, PDSS2, PDPK1, SEMA3G, MED15, SP1, GID8, TRIM39, TAT, HES4, DCP1A, VRK3, KANSL1, TPM1, AHI1, MEF2C, UBE2C, SCG5, SMIM10L2A, TRAF6, ECT2, GMEB2, MSTO1, LHX4, GPD2, MSL2, DNAJC13, C3orf18, PLPP3, ZSCAN29, MEX3A, ENC1, HOXA9, TM7SF3, NAP1L3, CCDC8, MAMLD1, JADE2, RIMKLA, CKAP5, SRD5A1, DNAJB5, CARMIL1, STRIP1, TEX15, RPS6, MAP4K5, CHTOP, FAM153A, PPARGC1B, TTK, HNRNPA0, ANXA3, SNRNP200, RNF11, NFKBIZ, GABRR2, GTF2F1, RPSA, PARP8, GPATCH8, PPP4C, NFIL3, GCLC, ABCB7, CXorf38, ATP6V1C1, ZBTB6, CD302, C6orf52, RHOA, EDEM3, AADAT, CSRNP1, B4GALT6, TUFT1, DNAJB9, ZDBF2, WDR81, PMP22, VPS13C, LIN7C, ANKRD34A, NR2F1, RBSN, HSPB8, RPL12, GPR78, CYFIP1, HAUS3, RNF139, FERMT3, ZNF254, DTNA, MYLK2, ALAD, RPLP2, HGD, CSNK1E, ESPL1, MARCHF5, RLF, PKD1L1, RUMY3, PCBP2, MAFF, FMN2, UNC5C, ALAS2, CRK, CBL, PLXDC2, RPL4, MTF1, MAFK, SAPCD2, VAV1, NCOA4, SLC16A9, RPS14, CORO1C, FOXP2, FAM219A, MEX3C, RGS14, HACE1, PCF11, ZACN, PPM1H, COL20A1, CGGBP1, AMFR, TUBB2B, TPCN1, CIRBP, CRISPLD1, KIF18B, CD55, GCLM, PRC1, SEC23A, RPL28, OMA1, RPL30, SYNGR3, BCOR, TAOK1, ZNF787, MESP1, ECSIT, SLC29A2, H1-2, UBP1, VAV2, TARS1, ABCG1, SLC9A8, NACAD, OSBP, ARID1A, SLC1A1, SACK1D, BCAM, PMS1, ARHGAP24, POLR1D, PMVK, BTG1, RPL24, KATNAL2, RIT1, ZNF8, FNIP1, TMT1B, ZNF703, DNA2, RTKN2, USP16, KCNIP3, RBM15, TBC1D9, JAG2, DLST, EIF3H, XPR1, TM9SF4, SIDT2, IDH1, G2E3, GPBP1L1, MAP3K12, KMT2D, UBA1, RBM33, CREBRF, SLC25A29, MAFG, SEPTIN3, TUBA1A, ADAMTS9, ARID3B, DMWD, DCTN2, ASPM, PODXL, RIPOR1, CACHD1, EOMES, CENPA, MYH11, SKAP2, H2BC18, TFPI, ZNF143, DMD, ZNF248, KIF18A, LRRC8D, ELAVL2, ZFP14, IFRD1, CAMLG, VSX2, COL5A3, ZFYVE28, PLEKHM1, GOLGA3, BUB1B, PIP5K1A, PIF1, FGFR2, POU2F1, TMEM43, TES, WARS2, NCAPH2, EPHA7, REST, PKNOX1, TPCN2, PRR15L, DCUN1D4, ETV4, UBR4, CDC25C, RBMX, TCF19, SLX4, FLRT1, TBX1, CSNK1G1, ZEB2, ZDHHC23, OPTN, TPD52, GNAI3, SUPT6H, KITLG, ZNF154, SERTAD1, LGR4, CCDC88C, SLC44A5, PBK, KIF4A, CTSK, AMER2, HTRA1, RPL32, PRKCZ, TRIM25, HBEGF, DPF2, WFS1, C6orf120, LCOR, KIF22, IQGAP1, NOD1, AEN, SP2, RANBP10, CXXC4, SORL1, SDCBP, UBC, RPL13A, PFKFB3, TNXB, MLXIP, B4GALNT1, HIF1AN, EPB41L5, CEP152, CTNNA1, TPT1, ETV3, THG1L, CNTF, COX6C, DENND6A, ZKSCAN5, SETD2, ZNF714, PIGQ, RPL18, TYSND1, RPL3, SLC7A8, NPC1L1, NFKBIL1, CDC42BPA, ZNF713, BSDC1, HECA, RPS18, ZBTB34, BOD1L1, BAMBI, CASP3, DCTN4, ZBTB18, SLC6A9, VPS35, EIF2S3, C3orf38, OSBP2, MINK1, ANXA2, ZKSCAN2, ZC3H4, HHATL, SRCAP, DUSP3, NRP1, ALDH3A2, VCL, SPRED2, SGK2, CCDC146, KIF23, ADNP2, ASH1L, PNPLA3, RPS23, RPL10A, DAPK3, BRI3BP, AMMECR1L, NUDCD2, CAPN14, STX6, TSTD2, RPL13, SYT11, DYNLT1, SUSD4, HASPIN, PYGM, HAUS8, RP2, RPL34, AFAP1, GULP1, PRAME, SNX10, FYCO1, B3GAT3, STMN3, KIFBP, DOC2A, HNRNPH2, TMEM143, PLEKHH3, LRP1B, ABI1, B4GAT1, SMC6, ZXDB, TMEM236, AMOTL2, NFATC2, ESYT1, MYEF2, PLK4, ZFHX4, STK35, TAC1, CDCA4, RLIM, GPT2, AP2B1, RPS11, LBHD1, CASS4, SETD7, CNN3, LRP8, PDE5A, HAPSTR1, LTBP2, HELZ, S100A10, NPTX1, CYTH1, KLHL29, EML5, LIG3, CCDC50, HOXC4, RUMY4, MED30, ZNF460, UHMK1, PHLPP2, GCN1, GPRC5A, RNF208, DOCK9, H3C6, B9D2, ZNF251, RAB21, PRKX, CDCA8, EAF2, FOXI3, ARFGAP1, TAF8, NLK, FAF2, CLU, GABARAPL1, RPL27A, NACA, RFFL, C3orf80, ADNP, CASTOR2, RPL23, PLCH1, CLIC1, CENPN, LHX9, ATXN1L, INTS3, THRB, SLC6A13, TUBB6, RACK1, RPS2, WIPF2, WDR24, SUOX, DLGAP5, LRRTM2, HOXA10, RPS3, CTH, BPTF, VCPIP1, RFX1, NAPSA, RNF103, RIPK2, STK39, EMILIN2, RELA, ATP8A1, PIANP, TMEM117, KCNAB3, GOLIM4, MFSD2A, RUFY2, ZNF581, RNF187, CHD2, VCAN, CBX2, VIM, GLI2, ARF1, DMPK, CCNG2, ZFX, TOPORS, PLCXD2, PSRC1, ECM1, TOP2A, KDM3B, CSNK2A2, C1S, ARHGEF26, PCDH9, SAMD10, PLCB1, XIAP, ATP2A1, MYH15, TRIM59, FILIP1L, HOXA6, STRIP2, RNF144B, STAT1, TRNP1, CDCA2, CREB5, GVQW3, TFE3, ATL2, ADGRL2, ERLIN1, PLEKHM2, ADORA2A, NPC1, BIRC2, NEXN, FIGNL1, MEIS1, TOB2, ZBTB40, RPL18A, P3H4, STEAP2, BCL9L, MAP2K6, GPR157, HOXA5, POFUT2, CSTF2T, ISG15, SPAG5, BASP1, AMIGO1, KIF2A, CGA, PNRC2, TM7SF2, CDCA3, STK40, KIF20A, SACK1G, AFF4, E2F7, BLTP3B, ATF7IP, ZFP62, CKAP2L, RPL7, POU3F3, TUB, SIK3, CTDSPL, CS, TSPYL2, THRAP3, PABPN1, NR1D1, HEXIM1, TMOD1, VWCE, SIAH1, CIROP, UNC5B, PRKAR1A, PNMA8A, GGNBP2, NBPF19, PCDH7, H2BC15, USP53, CNOT6L, GNL1, EXTL2, SEMA4D, KDM5B, JOSD1, ZNF264, ARFGEF3, SCARA3, HADHA, PEX12, OTX1, RAD51D, SPIN4, MAP7D1, RPL37, HMGN5, PRPF8, NOL4, ZKSCAN1, TNFAIP1, ZNF121, KCNAB1, ARC, KRT8, TAOK2, GPR85, MAP1LC3B, TLK1, ZNF687, HUWE1, MYL6, ANKRD53, AHNAK, SLC39A9, RPL39, ABL2, LUZP1, FIBIN, HACL2, COX7A2L, SSR2, SLIT2, HIPK2, ITPRIP, ZSCAN22, CD151, ARHGAP26, AZI2, CCNP, YY1AP1, WEE1, FAM217B, ZBTB21, TACC3, SSX2IP, SNW1, LPIN1, PTPN21, PCDHGC3, EIF3A, SLC2A6, KIF20B, TBC1D32, CDKL3, JUN, FAT4, ZBED4, SGO2, SF3B3, RPL15, MAU2, PSPH, ZNF281, HYCC1, CHD5, SERTAD3, GPX8, DNAH3, TSPAN10, INPP5D, UBALD2, RACGAP1, ZNF354C, TRIP6, FOSL2, SLC35G1, ARCN1, APPBP2, ZNF75D, CPNE1, SMAD6, CHST11, IQGAP3, YPEL3, SELENOK, EXOSC10, KBTBD7, RPS3A, NR4A3, ATF7-NPFF, TMEM186, CDKN2D, CTDSP2, TMEM171, PDE10A, H1-0, TPX2, CERCAM, CLK1, SLC9D1, BUD13, SREBF1, EMILIN3, VWA7, TAB2, COLGALT2, TOR1AIP2, SPG7, ST8SIA5, SUN2, DHRS2, RPLP0, CFL2, NUCB2, BTG3, CD44, MKI67, UNK, TANC1, RPL23A, SERINC1, FLCN, GATAD2B, ANAPC16, RPL5, RCN2, ZZEF1, ATP11C, ING5, FAM20C, ARID5B, VPS28, ELOVL6, CHAC1, RPL6, TGIF2, SLC17A8, PER1, CCNB2, ZNF134, EEF1A2, RARG, PANK4, GLCE, NELFA, BUB3, RBPMS2, SLC26A1, CDKN1A, TMF1, PIR, AKAP17A, GNA13, TCF25, SAMD11, HDLBP, RHOB, MIDEAS, CELF1, ZFP69, HDDC3, LRRC45, UBAP1, ADAM8, STK11, BRD10, CCDC174, RBM23, SPTAN1, PABPC1, KCNQ2, ZBTB39, OCIAD1, TMEM37, VPS51, CPEB4, SYNRG, ACTMAP, SRP19, KIF11, USP19, LGALS3, CENPE, EIF4A2, CREM, ZNF513, AURKB, RPL10, PSAT1, KMT5B, QARS1, IVNS1ABP, LHFPL4, PRKG2, RIMBP3, ERGIC1, ITPR1, CRKL, AKIRIN2, C1QTNF12, KATNIP, RC3H1, DNAJB6, FASTK, EEIG1, RAD54L2, INHBB, OTUD5, CCNDBP1, DUSP9, NOP53, ZNF467, PNRC1, C3, SSBP2, RAPGEF5, FEM1C, G0S2, OSER1, MYB, SCAF1, RBBP6, FBXW9, KLHL28, DLX1, NFAT5, MAP2K7, TRAPPC12, TINCR, BAHCC1, RUMY2, LRRC8A, WNT5A, SMIM10, TIMP2, STX5, RASGEF1A, LMNA, MCL1, KPNA2, YWHAH, GLI1, SLC48A1, EPB41L4B, KAZALD1, SIX3, ESD, INHBE, TRIM52, PRXL2A, PEA15, CBX7, NAP1L1, HMGB2, ZC3H11D, MBIP, ZBTB12, ABCA3, REEP6, ZNF510, RPS29, GPR107, CCDC9, NPR3, NUMA1, LRP4, HOXB5, FER1L5, DYRK1A, ZNF432, TP53INP1, PCYOX1

Column: mmc3.xlsx-9J10WT_vs_9J10AMut-Gene_name
Genes (1307): USP53, TRNAU1AP, EMC9, EEF1A1, DCTN4, CDKN2D, TADA2B, GAS2L3, WDR24, RP2, NFE2L1, LGALS3, ENOX1, CCDC9B, GPX8, PRKX, MAN1A2, TUBB6, SYMPK, SYNGR3, RBMX, ZFP62, ARFGAP1, SPATA2L, RHOA, HMGB2, GPRC5A, TSPYL2, TERF2, FOXRED2, LBHD1, ZNF503, IDH1, KIF2A, MPZL2, TNC, PRRC2A, SIX1, GPR85, RAD54L2, B4GALT6, UPP1, DAPK3, NPC1, MYH11, TTK, FAM53C, SSR2, ZNF142, JUND, LMNB2, RAB40B, BRI3BP, MAP7D1, FLRT1, SP2, POU2F1, TBC1D10B, CIROP, CPNE1, RPL3, B3GAT3, SCAND3, GVQW3, ARHGEF26, POLR1D, DNAH1, WIPF3, AADAT, C1orf116, DPYSL5, RFFL, DUSP9, SMARCA2, DNAH10, ZNF646, RAPGEF5, HIPK2, HOXC4, CNN3, BCL9L, KIF22, ECM1, SLC48A1, CXorf38, BACH2, PERP, VPS51, RBSN, HMGCS1, PDK2, RIDA, ARHGAP24, CD302, STK39, ARL6IP1, ZBTB12, EZR, SELENOK, GLI2, SLC7A8, ANAPC16, PRC1, PPP1R15A, PSAT1, CDCA8, TUBB2B, NELFA, SLC9D1, TRIM25, FAM20C, CRK, UHMK1, RACK1, OPHN1, CTSK, FIBIN, NEU1, MAPK8IP1, KIF20B, KCNQ2, KBTBD7, EAF2, CACHD1, COL20A1, KCNIP3, SORL1, ATF7IP, YOD1, HNRNPH2, ZFP69, ENC1, PKD1L1, DYRK1A, ARID5A, DPF2, NFIA, PTPN21, SIX3, CKAP5, GPR157, KLF7, TPCN1, SKIDA1, GOLGA6L10, HMMR, FER1L5, RBPMS2, TAOK1, CS, USP16, LHFPL4, DCUN1D3, AZI2, CAMK2G, RPL18, LRRC37A3, BACH1, LPIN1, KMT2D, ZNF432, ZKSCAN5, RIMBP3, AGO2, H1-2, CCNT1, IMPDH2, SLC25A3, HES4, TAF7, PRAME, PBK, DLST, FAF2, PKNOX1, ZNF281, CIRBP, PABIR2, OTUD7B, VEZF1, COL5A3, TNFAIP1, HEXIM1, ANKRD34A, RPL21, ANXA2, YPEL3, AKIRIN2, G0S2, KIF11, TBL1X, PLK5, ZNF513, TM7SF2, EIF4A2, TPT1, VCL, H3C2, P2RY1, WFS1, EYA4, HIF1AN, CCDC146, ESYT1, TTC13, PEA15, CGGBP1, SETD6, PPEF2, VCPIP1, ERGIC1, CCNG2, GMEB2, CCNB2, CMTM8, WNT5A, RPS11, RPS29, MAP3K12, CRISPLD1, VDAC2, CREM, SMIM10, RPS18, BICD1, NOD1, NUF2, TPCN2, SLC4A7, MGAT2, LIG3, PNMA8A, HS2ST1, E2F7, CD55, PMP22, CERCAM, FEM1C, EIF1, KPNA2, RPL29, RPS3A, EDEM3, LRIG1, SH3GLB1, WIPF2, CDCA3, NCAPH2, SAPCD2, AKAP17A, AFAP1, RPS3, GCN1, STK11, IVNS1ABP, ARHGAP11A, CALM1, RPL32, MINK1, FZR1, ING5, VWA7, HDLBP, ARC, MESP1, ANKRD52, POFUT2, CCDC174, RPL23, ZDHHC23, TRIM52, SERTAD1, CDNF, TMEM117, HOXA10, SUSD4, ACSL3, RSBN1, CDT1, H3C6, TEX15, GCLM, DDX6, HMGA2, ABCB7, ARID5B, LUZP1, PTPRH, DMPK, YWHAH, NUCB2, LCOR, PRKG2, RPS16, DNAL4, GCLC, ADORA2A, ATF4, TNKS, SKAP2, YY1AP1, SCARA3, RPL9, ANKRD53, CELF1, ZNF143, UBOX5, TMEM43, DUSP3, FRS2, NBPF19, SGMS2, KATNA1, MYEF2, B3GAT1, ZNF8, ZFP14, ZNF785, AMMECR1L, CSNK1G1, B4GALNT1, FOXI3, TRNP1, TIMP2, TAF9, TPD52, VIM, TOR1AIP2, TMEM236, EEIG1, MED30, RLIM, RIPOR1, FBRS, H2BC15, BTBD7, TRIP6, CBL, ISG15, ZNF787, CTNND1, ACRV1, DOCK4, RFX1, AMFR, KLC1, TMF1, RBMS1, SSX2IP, SNW1, LRP8, NXF1, MTAP, TNFRSF12A, GNAI3, JARID2, MED15, TUBA1A, LMO4, NACAD, UBE2R2, LHX1, TRIM59, INO80D, SLC39A9, OTX1, CCNDBP1, EP300, LPAR3, DLL1, RPL37, KMT5B, UBALD2, MDC1, RIMKLA, ZC3H4, DTNA, PLEKHF2, PSPH, GINS4, KDM3B, MKI67, GNL1, CSTF1, FURIN, HADHA, HOXA9, RPL4, SMAD6, TNXB, NFATC2, KCNJ12, ZNF24, CADM1, ESD, RPL13, KIFC1, CTNNAL1, INPP5D, TBC1D32, UBAP1, PPARGC1B, ZNF713, GRB10, ATP11C, CYTH1, TP53BP1, GID8, PLPP3, SLX4, ZXDB, TOP2A, ZACN, KLF2, PLEKHH3, CSTF2T, EXTL2, EXOC8, AAK1, NUDCD2, MAP2K7, RASSF1, BRD10, PARP8, ADGRL2, SPA17, BUB1B, ELP4, SACK1G, RPS14, NOL4, HELZ, GM2A, SLITRK5, EIF3E, BTF3, FAM20A, UNC5C, NCAPD2, C6orf120, NECTIN2, CPEB2, ZSCAN22, SYNRG, TFAP4, FAT4, MYLK2, ARID1A, TACC2, CTDSP2, SUPT5H, SRCAP, KITLG, MBLAC2, CNTROB, RUNX1T1, NFIL3, RPLP0, SH3PXD2B, TCF25, GUCY1B1, CDKN1B, PDLIM3, CNTF, VSX2, EIF2S3, KMT2E, LIN7C, RPL28, GPR107, ZNF138, RPL24, DYNLT2, GPT2, RPL30, TMEM171, SLC1A1, ETV4, BSDC1, NEXN, ZNF75D, P3H4, RUFY2, TNK2, IRGQ, POLDIP3, RUMY1, STK40, C3orf18, DYNLT1, SLC35G1, MFSD2A, TMEM106C, ANKRD26, ZZEF1, TOPORS, TGFB1, TBX1, MAP1LC3B, TANC1, L1CAM, PABPC1, GLCE, NLK, HCN4, PODXL, DUSP8, TOB2, CENPL, UFM1, RPS9, EIF4B, MAP1A, PRKAR1A, SUN2, GRAMD1B, AMER2, NUDT9, VRK3, SRP19, PLCB1, GDF11, OSER1, RPL12, SLC5A3, TAB2, ST8SIA5, GGNBP2, RPL8, CDC42BPA, AURKB, STX5, B4GAT1, VIRMA, IGFBP5, ARFGEF3, THRB, DCLK2, ATP2B1, ZFHX4, CREB5, ZNF687, CRTC1, DNAJC13, SLC25A6, RPL13A, MEF2C, COL6A5, SUOX, GAB2, IGBP1, TICRR, FAM229A, LRP4, UBE2C, KIF4A, RPS24, HGD, VPS28, CBX2, GTF2F1, NR1D1, RUNDC1, MAFG, TINCR, RPS2, KRT8, ZBTB18, TMEM186, SEMA4D, OCIAD1, TSC1, ATP8A1, ATP2A1, DLGAP5, NAP1L1, KIF20A, SOX12, DCBLD1, ARHGAP19, SERINC1, BUB3, RPL15, TBC1D9, GPC1, ATP6V1C1, ZUP1, ABCA3, FRK, SLC9A8, ZNF121, SCG5, ADNP, GOLPH3L, UBP1, LRFN1, SLC17A8, HOXA5, PHLPP2, MMP11, SPAG5, DIAPH3, ARRDC3, ITPRID2, VAV1, KHDRBS1, EIF3L, PPP4C, CHMP2A, ZDBF2, DNA2, ECSIT, ZNF581, CCDC8, CCDC9, CD151, KIF18A, UBC, RPL18A, SCAF1, ASPM, CEP164, PRR11, RAB33B, RRAGC, RUMY3, SLC6A13, C5, UNC5B, ZNF154, RNF144B, WDR81, HMGN5, UBR4, ARID3B, JADE2, MARVELD1, DLX1, H1-0, SYT11, ZKSCAN1, ZBTB5, ALDH3A2, AMIGO1, EMP3, KLHL15, MEF2D, XPR1, BARD1, RPL27A, HDDC3, SPRED2, SLC2A6, RBBP6, KATNIP, BASP1, CCN1, BLTP3B, GATAD2B, MIDN, ZFX, ACTMAP, CHD8, ALAS2, EPB41L4B, INHBE, CTNNA1, ADAM8, ZBTB6, VAV2, TGIF2, ELF1, PSRC1, TAT, NCOA4, FILIP1L, SGO2, RBM23, WEE1, WWC1, APPBP2, B9D2, AHI1, PLCXD2, CHML, BTG1, CLU, SPTAN1, HIVEP1, RPL10A, NAP1L3, RHOB, ZNF467, TRAF6, PGM3, SAMD10, ASH1L, CORO1C, TACC3, UBE2S, ADAMTS3, SYBU, CBX7, FNIP1, PER1, CDC25C, HAUS3, NUMA1, RBM33, FAM153A, TRIM2, THG1L, RAD51D, NDUFB3, RPLP2, KLHL29, ZNF134, FBXW9, MAVS, HTRA1, ALPK3, ZNF251, ACTG1, NOA1, NPC1L1, VPS13C, NCAPG, CLASRP, RAPGEFL1, TES, SUPT6H, KATNAL2, RPS23, C6orf62, STEAP2, RC3H1, ITGA2, FOXP2, BIRC5, RNF157, DR1, INTS3, FAM110A, C2orf69, HEG1, RELA, SHC1, RIPK2, BIRC2, TSTD2, RPL7A, BMP7, EMILIN3, HAUS8, FZD10, HMGN3, TMOD1, SACK1D, ZNF496, RNF139, ZBTB34, CHST11, HSPA13, CKAP2L, DCUN1D4, MCL1, CLDND1, ZSCAN29, DEPDC1, CEP97, IST1, C1QTNF12, SIK3, SEMA3G, VLDLR, ABI1, CNTNAP1, GCNA, TFE3, GABARAPL1, C22orf23, CYFIP1, ECT2, JUN, NFKBIZ, UNK, SMC4, TRIM39, SIDT2, PLEKHM2, HASPIN, KIFBP, FLCN, PDE5A, TPM4, UBA1, TMEM143, MAFF, KCNAB3, C6orf141, SLC29A2, CCNB1, SLC39A8, FBXW7, IBTK, ANKRD13B, TAOK2, ZNF248, PRKAG2, LHX4, PRR15L, RNF10, CKAP2, COX6C, HIC2, MEIS1, VCAN, RASGEF1A, TAC1, RBM15B, SLC38A2, RPL10, OMA1, DCTN2, KMT2A, ZNF714, CARMIL1, UBXN6, TNIK, PRXL2A, RPS6, PNPLA3, TRPC4AP, PAG1, C3, FAAH, CASP3, MAP4K5, CRIM1, AMER1, BRSK2, STRIP1, COQ8A, STC2, FEM1B, EML5, NRP1, FERMT3, BRD8, DNAJB6, SLC6A12, INCENP, SEC23A, PHC3, PLXDC2, TMT1B, MAP2K6, TYSND1, RPS5, ARVCF, TIAL1, ZFP36, GPBP1L1, SSBP2, LGR4, UNC119B, DNAH3, RNF11, IP6K1, CSRNP1, RUMY4, LRRC8D, RBM47, RPL35A, CAMLG, AURKA, BPTF, EMILIN2, DAPK1, WARS2, MAP3K13, CHRDL1, VWA8, SOCS6, DUSP1, ATG13, KANSL1, TMEM245, PPL, TSPAN10, PNRC2, HOXB5, TCF4, HBP1, LILRB3, BBIP1, TLK1, GPATCH8, MICALL1, PYGM, PTCH1, S100A10, SDCBP, EIF3A, FIGNL1, OPTN, ZEB2, IFRD1, SRRM2, RBM15, CXXC4, NQO2, ZBTB21, AMOTL2, TBC1D4, ZBTB48, ZBED4, FMN2, FOSL2, DHRS2, ARF1, TPX2, LMNA, VASH2, ZNF254, ZNF510, ABCG1, LRRC45, AKAP1, HBEGF, EML6, RARG, GLCCI1, CCNL1, GOLIM4, PPM1H, GULP1, CDKL3, SPIN3, RPSA, ADNP2, SIX5, C3orf38, CSNK2A2, ZKSCAN2, KAZALD1, MEPCE, CTH, PPP1R10, C1S, NACA, BUD13, MYB, RANBP10, RNF208, DYRK1B, SGK2, JAG2, TMEM135, JMJD1C, CSNK1E, CPEB4, MYL6, POU3F2, EXOSC10, ZNF235, RNF103, NDRG1, DENND6A, KLF6, SUGP1, SLC16A9, TP53INP2, KLF5, EPHA7, PDE10A, PIF1, ZNF460, KCNAB1, TMEM167B, TAGLN2, RPL39, EIF3H, SLC26A1, RPL5, CENPE, MYH15, RPS8, BAMBI, SF3B3, CD44, NDC80, PACSIN2, SETDB1, LTBP2, SON, MIDEAS, NFAT5, PCDH7, CASTOR2, MBIP, RPS19, ARCN1, RGS14, GEM, SPIN4, ANXA3, EIF3F, ATL2, CCNP, UBXN7, BTG3, USP19, OTUD5, TMBIM6, EPB41L2, CDK9, CTDSPL, AFF4, ZNF654, CHAC1, PMS1, PLCH1, RCN2, ZNF264, SRD5A1, KLHL11, RPS4X, BCAM, SLC16A3, PRKCZ, GMEB1, H2AC11, SLIT2, CLIC1, COLGALT2, BAHCC1, ANLN, ARHGAP26, ADAMTS9, TM7SF3, GNA13, CCDC88C, FBXO30, DYNC1H1, KLHL23, CDCA4, COPA, G2E3, SLC25A29, FAM219A, PRPF8, STRIP2, EIF3D, CHD2, DOC2A, PFKFB3, NPR3, HJURP, MLXIP, RPS6KA2, CLK1, NOP53, TRIB1, SMIM10L2A, HPS3, SNX10, KPNA6, STAT1, PLK1, ZC3H11D, EPHA4, KIF18B, HAPSTR1, SAMD11, DMWD, KIF23, DPY19L3, PDSS2, LGALS1, ATXN1L, MRTFA, SKIL, TRAPPC12, C6orf52, DCP1A, CSF1, SMC6, TARS1, MAF, LRRC8A, PACSIN1, LRP1B, MKRN1, ZBTB39, ABL2, JOSD1, TM9SF4, XIAP, RIT1, PCDHGC3, DMD, GGCT, PARP2, CFL2, RPL7, C3orf80, ADPRHL1, SETD7, MAMLD1, GOLGA3, SENP5, TRPM7, NAPSA, ANKRD36, MAFK, INHBB, CSNK1D, SLC41A2, THRAP3, SNRNP200, ADAMTS20, NR4A3, CASS4, BCOR, PANK4, MT-ND2, TUFT1, ARHGAP23, RPL6, CREBBP, TPM1, ABCA1, FUT3, ZBTB40, NFKBIL1, MTF1, REEP6, GPD2, TP53INP1, BOD1L1, XBP1, NPTX1, HSPB8, PCBP2, PDPK1, UNC50, FRMD6, HHATL, AUTS2, SLC7A11, CHD5, ITPRIP, RPSA2, AOC3, ENDOD1, SLC6A9, ITPR1, KDM5B, SUMO4, DNAH17, PIANP, GCC1, ESPL1, DNAJC27, BUB1, MAU2, VPS35, ZFPM2, RUMY2, ZFYVE28, TUBB4B, EOMES, OSBP, AP2B1, LRRTM2, HECA, PCF11, SPATC1L, GLI1, PPP1R15B, FGFR2, PIP5K1A, SETD2, PABPN1, KIF2C, GTSE1, C1GALT1C1, ALAD, STX6, LPCAT1, CA14, SERTAD3, PLK4, MEX3C, RAB39B, ZNFX1, PIR, PEX12, SP1, RLF, LHX9, PCYOX1, PIGQ, SH2D3C, DENND5A, ZNF274, EEF2, ZNF184, CREBRF, MOAP1, HNRNPA0, CENPA, CAPN14, ASXL1, FASTK, OSBP2, H2BC18, CENPN, MSTO1, RPS25, IQGAP1, RAB21, TMEM37, MEX3A, KIF14, DRD4, CDCA2, NR2F1, CRKL, KLHL28, EEF1A2, VWCE, DNAJB9, MYO10, PCDH9, REST, BRAF, TUB, DUSP16, HOXA6, PRRC2B, SOWAHA, PMVK, ELOVL6, CEP152, TFPI, PRXL2B, GRIK5, TMEM14C, CCAR2, SIAH1, CNOT6L, SLC44A5, CHTOP, OTUD1, RTKN2, HYCC1, HACL2, ELAVL2, CGA, RACGAP1, ATP6V0E2, EPB41L5, TGFBR3, HACE1, ZNF703, PNRC1, ETV3, COX7A2L, AHNAK, IQGAP3, TMEM255A, CDC20, GRAMD4, DACH1, CDKN1A, NRBP1, DOCK9, STK35, TRERF1, RNF187, ZBTB4, POU3F3, RPL34, DBP, MSL2, ZBTB43, ERLIN1, GABRR2, ZNF354C, TCF19, CCDC50, SLC9A3, IRX6, STMN3, GPR78, TAF8, PLEKHM1, RPL23A, DNAJB5, SREBF1, SPG7, AEN, FYCO1, HUWE1, FAM217B

Column: mmc3.xlsx-9J10AMut_vs_EV-Gene_ID
Genes (212): USP24, SPATA7, LPXN, AEN, NBPF19, SUN1, RIBC2, MCM5, MAP1A, HROB, PRR14, MYH14, CHAF1B, PNRC2, CDT1, ZNF416, ESPL1, HNRNPR, WDR76, PBX4, FANCE, RBM25, HP1BP3, E2F1, HAX1, FOS, IRF8, OSCP1, UBE2T, CITED2, PCTP, NUFIP2, STOX1, ZBTB43, BRD8, ELK4, C6orf62, EFCAB6, PROSER2, CDC6, SMIM26, RASL10B, ZNF121, IQCC, ORC1, CNOT10, MCM3, USP2, AKIP1, ZNF79, ZNF345, MYH10, LOC112694756, ZMYM6, UFD1, CCND3, DCAF6, ZNF296, MAT2A, TEF, VWCE, THOP1, DUT, GMNN, PLEKHF2, LOC102724594, TIGD7, GTF2E2, E2F2, USP40, MMS22L, MYH3, THUMPD2, HPCAL1, ST7L, AK8, ZNF587B, EMC9, ATXN1, DYRK2, HIVEP1, TRAK2, USP34, TOP2A, ZNF891, RBM33, ZNF397, BCL2L2, RRBP1, ZNF184, NBPF10, BUD31, QRICH2, DPH5, DNAL4, MAF, ASH1L, FAM229A, MAGEF1, MCM6, EXO1, DST, MSH2, NR2F1, RANBP6, RUMY4, SPG7, ADRA1B, SNRPA, WDR6, UBE3D, ASF1B, SIAH2, UNC79, ATXN1L, TP73, KRTCAP2, PTBP2, MAP3K12, CCDC90B, C10orf95, SLC22A1, ZBTB26, SKIDA1, DTL, PSRC1, SLC43A2, ZFP62, E2F8, KRCC1, GALM, FARS2, KIF24, EXOSC4, DNAI4, PGBD4, MOAP1, CYB561D2, FAM228B, NTMT1, OTX2, RWDD2B, ZNF594, ACTR3B, HOXD10, MRM2, SUN2, CRKL, CBY3, POLD3, RAB36, PRIM2, RFC5, ZBTB39, DHX32, RFC2, ZNF789, ASPM, PURB, EIF2B3, KIF14, MRPL17, FUCA2, PHC2, NBPF12, UNKL, TIFA, TUG1, RUMY2, ZNF112, PRR11, TRIM52, ABCC5, MPP2, HSD17B7, CCNB1IP1, PARP16, WSB1, RBM12B, EEFSEC, RNF169, GINS2, HOXD9, CYB561D1, CHD2, FKBP5, ULK4, FIRRM, MCM7, GRIK5, GRPEL2, RRM2, MKI67, CENPF, KLHL13, TIGD1, DPCD, DCAKD, TK1, CDC45, MCM4, ZBTB5, OLIG1, POLR3K, H1-0, TRIB3, RHBDD2, FOSB, DGUOK, CENPE, FUS, C11orf71
